Paper: PMC9749333 (part 1 of 3)
Gene lists read by software from the paper's tables and supplementary files (Rummagene). Names were converted to human gene symbols, whatever the organism studied; row order is not kept.

Column: 12967_2022_3777_MOESM2_ESM.xls-1-DEGs-LUAD-Differentially_Expressing_Genes_for_LUAD_cases
Caption: Figure S14. The full list of DEGs and pathways is presented in Additional file **2**  Additional file 2: The full list of DEGs and pathways
Genes (193): CALML3 PSG4 WFDC12 GBP6 GAGE2A LCN15 FOLR3 CALB2 ERVMER34-1 FTHL17 C6orf15 HBB TAC1 STAC2 KRT14 DUOXA2 ADH1C KCNE2 CYP17A1 FOXI1 SLC7A3 DHRS2 LGALS7B TP63 ALDH3A1 CYP21A2 MUCL1 NEFH SPINK1 GTSF1 PTX3 NOTUM KRT6B NTSR1 KIR2DL1 CLCA4 GDNF SPDYC PSG5 UGT2B11 UNC5D SPRR2B CTCFL SNX31 UPK2 HBA1 PPBP PTPRN FGF3 CGA DKK4 FMR1NB AKR1C4 IGFL1 CLGN CHGA SEZ6 VTN FAM9C SSX5 WFDC5 PAX8 ADAMTS19 CT45A10 HAS1 NGFR PNLDC1 TTR HAPLN1 ITLN1 PRSS2 ALAS2 FETUB DSC3 CLCA2 REG3A TRH SPRR2G CA6 KCNQ2 LCE3D SPANXD ASPG MUC5AC HBE1 TMEM229A SOST SPRR2A SLC17A7 MRGPRE NPY CYP2B6 GPR26 LGR5 AKAP12 L1CAM MAEL PI15 SPRR1A S100A12 SERPINA5 SPINK13 PKP1 GSTA1 WNT7A DPEP3 CLPS CLCA1 MAGEA4 PNMA5 ALDOB KRT31 SPINK5 NOS3 ZACN DUOX2 OBP2A SPINK4 DEFA5 IL1A A2ML1 DSG3 GPA33 CERS3 MAGEB2 KRT5 PYDC1 TUBA3E HBA2 A4GNT KRT17 SYT14 GPR15LG TRIM48 KRT20 DEFA6 CYP1A1 GC CYP2A6 MUC3A LIN28A SERPINB13 PPEF1 PRSS41 PRSS33 ADH7 FST TFAP2B SST REG1A NKD1 UCN3 PF4V1 STAR GCG MMP10 MYL2 FXYD4 RTP1 CALB1 SYNGR4 TMEM59L HSD3B2 GRP CEACAM7 NDP LRRTM1 VCX3A TKTL1 MCCD1 LGALS13 KRTDAP CHAD TUBA3C GDF6 SPIC GLP1R TMED6 KRT13 MEIOC LAMA1 PSG3 EMX2 MSLN LY6G6C MSTN CRLF1 SLC26A4 NEUROD1 CYP11B1 SPRR2E CPB1 MUC6

Column: 12967_2022_3777_MOESM2_ESM.xls-2-SignificantBioPathways-Unnamed_2
Caption: Figure S14. The full list of DEGs and pathways is presented in Additional file **2**  Additional file 2: The full list of DEGs and pathways
Genes (11): ABI3BP ACTA1 ADORA2A CARTPT ACE ADIPOQ ADCYAP1 ABHD2 A2M ADA2 AACS

Column: 12967_2022_3777_MOESM2_ESM.xls-2-SignificantBioPathways-Unnamed_3
Caption: Figure S14. The full list of DEGs and pathways is presented in Additional file **2**  Additional file 2: The full list of DEGs and pathways
Genes (14): ADA2 ABI3BP AGT ACRBP A2ML1 BFSP1 AIMP1 ACOD1 ABL1 ADIPOQ ABAT ACTB ACAN FAM3B

Column: 12967_2022_3777_MOESM2_ESM.xls-2-SignificantBioPathways-Unnamed_4
Caption: Figure S14. The full list of DEGs and pathways is presented in Additional file **2**  Additional file 2: The full list of DEGs and pathways
Genes (16): ADCYAP1 FAM3D ABCA1 ABCE1 ACTL7A ABCA2 AMBN ABL1 ADIPOQ BFSP2 ACTBL2 AREG ACP4 AIRE ADM ADAM10

Column: 12967_2022_3777_MOESM2_ESM.xls-2-SignificantBioPathways-Unnamed_5
Caption: Figure S14. The full list of DEGs and pathways is presented in Additional file **2**  Additional file 2: The full list of DEGs and pathways
Genes (16): ACTG1 ADORA2A AMELX CASP14 GCK ADAM15 ACER2 ACAN AEBP1 ALOX5 ABL1 ACTL9 ADM2 ADM BMP1 ABCA12

Column: 12967_2022_3777_MOESM2_ESM.xls-2-SignificantBioPathways-Unnamed_6
Caption: Figure S14. The full list of DEGs and pathways is presented in Additional file **2**  Additional file 2: The full list of DEGs and pathways
Genes (16): AGT ANG ACVR1C ADAM10 AMH ACTL6B BMP10 AGRP ACVR1 AGRN CLDN11 ADORA2A GHRH ADM5 ADAM8 ABCC4

Column: 12967_2022_3777_MOESM2_ESM.xls-2-SignificantBioPathways-Unnamed_7
Caption: Figure S14. The full list of DEGs and pathways is presented in Additional file **2**  Additional file 2: The full list of DEGs and pathways
Genes (15): GHRL AHSG ACTL7A ABCC8 ADAM12 AMBN APCS AGT ADORA2A ADAD1 ADORA1 ANGPTL3 BMP15 ADAMTS1 CLIP1

Column: 12967_2022_3777_MOESM2_ESM.xls-2-SignificantBioPathways-Unnamed_8
Caption: Figure S14. The full list of DEGs and pathways is presented in Additional file **2**  Additional file 2: The full list of DEGs and pathways
Genes (16): ADAM2 ADAM15 AMELX GHSR ADRM1 ADORA2A CSNK1A1 BMP2 ADAMTS10 AZU1 AHSG AKT1 ACSL4 ACTL7B AREG AMH

Column: 12967_2022_3777_MOESM2_ESM.xls-2-SignificantBioPathways-Unnamed_9
Caption: Figure S14. The full list of DEGs and pathways is presented in Additional file **2**  Additional file 2: The full list of DEGs and pathways
Genes (16): ADRA2A ALAD BCL2 AGER BMP3 ANGPTL8 AIP ADAM19 ADAMTS12 ACTR2 AMELY ACVR1C ARTN IL11 DES AFF4

Column: 12967_2022_3777_MOESM2_ESM.xls-2-SignificantBioPathways-Unnamed_10
Caption: Figure S14. The full list of DEGs and pathways is presented in Additional file **2**  Additional file 2: The full list of DEGs and pathways
Genes (16): AMBP AKT1 AGT ADAM8 ACTR3 ACVR2B ADAMTS13 BDNF APELA AGO4 INHA ANOS1 ADRA2C BCL3 DLGAP2 BMP4

Column: 12967_2022_3777_MOESM2_ESM.xls-2-SignificantBioPathways-Unnamed_11
Caption: Figure S14. The full list of DEGs and pathways is presented in Additional file **2**  Additional file 2: The full list of DEGs and pathways
Genes (16): BMP1 BLNK DSP ADCY1 ASPN ADAMTS1 ANOS1 INHBA AKT1 APLN AMBP BMP5 ADAMTS14 ADD2 AHSG ADRB1

Column: 12967_2022_3777_MOESM2_ESM.xls-2-SignificantBioPathways-Unnamed_12
Caption: Figure S14. The full list of DEGs and pathways is presented in Additional file **2**  Additional file 2: The full list of DEGs and pathways
Genes (16): DST ADCY5 ASIP AIFM1 AMH AGRP ADAMTS10 ANXA2 BMP6 ADD3 INHBB BPIFA1 ADAMTS15 BGN BMP10 AMOT

Column: 12967_2022_3777_MOESM2_ESM.xls-2-SignificantBioPathways-Unnamed_13
Caption: Figure S14. The full list of DEGs and pathways is presented in Additional file **2**  Additional file 2: The full list of DEGs and pathways
Genes (16): LIF ANXA8 ANG CCN1 EIF6 ADCY8 ADAMTS12 ANGPTL3 BMP7 BST1 BMP15 AGRN AVP ADAMTS16 AIM2 AGT

Column: 12967_2022_3777_MOESM2_ESM.xls-2-SignificantBioPathways-Unnamed_14
Caption: Figure S14. The full list of DEGs and pathways is presented in Additional file **2**  Additional file 2: The full list of DEGs and pathways
Genes (15): CD4 OSM ANXA8L1 ANGPTL4 BMP8A BMP2 ADAMTS13 AGTR1 ANK1 ANGPT2 C1QA ADAMTS17 ADCYAP1 BMP10 AKIRIN2

Column: 12967_2022_3777_MOESM2_ESM.xls-2-SignificantBioPathways-Unnamed_15
Caption: Figure S14. The full list of DEGs and pathways is presented in Additional file **2**  Additional file 2: The full list of DEGs and pathways
Genes (16): BMP8B APLP2 AKT1 BMP3 SCG5 C1QTNF12 AKAP5 ADAMTS18 C1QB ADAMTS14 CHADL ARMC12 ANOS1 ANK2 ADIPOQ EPPK1

Column: 12967_2022_3777_MOESM2_ESM.xls-2-SignificantBioPathways-Unnamed_16
Caption: Figure S14. The full list of DEGs and pathways is presented in Additional file **2**  Additional file 2: The full list of DEGs and pathways
Genes (16): ADAMTS19 C1QBP ADM SNAP25 CHI3L1 ADAMTS15 BMP4 AMBP C1QTNF9 ANXA1 APELA APP ANK3 EVPL GPR15LG ARMC2

Column: 12967_2022_3777_MOESM2_ESM.xls-2-SignificantBioPathways-Unnamed_17
Caption: Figure S14. The full list of DEGs and pathways is presented in Additional file **2**  Additional file 2: The full list of DEGs and pathways
Genes (16): CALCA EVPLL BMP5 APLN STX1A ADAMTS2 ADORA1 CILP ANXA2 ARRB2 IL40 C1QC ANOS1 ADAMTS16 AQP1 ARPC1B

Column: 12967_2022_3777_MOESM2_ESM.xls-2-SignificantBioPathways-Unnamed_18
Caption: Figure S14. The full list of DEGs and pathways is presented in Additional file **2**  Additional file 2: The full list of DEGs and pathways
Genes (16): BMP6 ADAMTS20 ANP32B CALCB C1QTNF4 ADAMTS17 ADORA2A ARPC2 APLP1 ASPM COL10A1 C1R SACK1H AQP11 TBX3 ANXA8

Column: 12967_2022_3777_MOESM2_ESM.xls-2-SignificantBioPathways-Unnamed_19
Caption: Figure S14. The full list of DEGs and pathways is presented in Additional file **2**  Additional file 2: The full list of DEGs and pathways
Genes (15): ADAMTS3 C1RL ARPC3 BMP7 ARL6IP1 ANXA8L1 ADAMTS18 ADORA2B ARHGEF1 CARTPT ASZ1 ANTXR1 C5 COL11A1 FBF1

Column: 12967_2022_3777_MOESM2_ESM.xls-2-SignificantBioPathways-Unnamed_20
Caption: Figure S14. The full list of DEGs and pathways is presented in Additional file **2**  Additional file 2: The full list of DEGs and pathways
Genes (15): ADAMTS4 CCK ANXA2 ADAMTS19 APCS GFAP ATM ARPC4 COL11A2 C1S ADORA3 ARHGEF11 BMP8A ARRB2 CCL1

Column: 12967_2022_3777_MOESM2_ESM.xls-2-SignificantBioPathways-Unnamed_21
Caption: Figure S14. The full list of DEGs and pathways is presented in Additional file **2**  Additional file 2: The full list of DEGs and pathways
Genes (15): GJA1 ADAMTS2 ANXA8 APLP2 COL12A1 AVP ARHGEF12 ADAMTS5 ARPC5 AURKA CCL25 BMP8B CCL11 C2 ADRA1A

Column: 12967_2022_3777_MOESM2_ESM.xls-2-SignificantBioPathways-Unnamed_22
Caption: Figure S14. The full list of DEGs and pathways is presented in Additional file **2**  Additional file 2: The full list of DEGs and pathways
Genes (15): ARMCX5-GPRASP2 AURKC ANXA8L1 ADAMTS6 CGA BTC COL13A1 APOA1 ADAMTS20 BAG5 C3 ADRA2A BFSP1 CCL13 GPER1

Column: 12967_2022_3777_MOESM2_ESM.xls-2-SignificantBioPathways-Unnamed_23
Caption: Figure S14. The full list of DEGs and pathways is presented in Additional file **2**  Additional file 2: The full list of DEGs and pathways
Genes (15): COL14A1 BAX ADRA2B CGB1 CCL14 HLA-DRB1 APAF1 C4A BAG6 ARR3 APOA2 CCN2 BFSP2 ADAMTS7 ADAMTS3

Column: 12967_2022_3777_MOESM2_ESM.xls-2-SignificantBioPathways-Unnamed_24
Caption: Figure S14. The full list of DEGs and pathways is presented in Additional file **2**  Additional file 2: The full list of DEGs and pathways
Genes (15): APH1A ADAMTS4 BBS2 CCL15 CCN3 C4B CGB2 IFFO1 BICD1 ARRB1 BCL2L12 COL15A1 APOC1 ADAMTS8 ADRA2C

Column: 12967_2022_3777_MOESM2_ESM.xls-2-SignificantBioPathways-Unnamed_25
Caption: Figure S14. The full list of DEGs and pathways is presented in Additional file **2**  Additional file 2: The full list of DEGs and pathways
Genes (15): CCDC6 CCL16 ARRB2 BIN1 CGB3 C4BPA AGT CCN6 APH1B ADAMTS9 IFFO2 APOC3 COL16A1 ADAMTS5 BBS4

Column: 12967_2022_3777_MOESM2_ESM.xls-2-SignificantBioPathways-Unnamed_26
Caption: Figure S14. The full list of DEGs and pathways is presented in Additional file **2**  Additional file 2: The full list of DEGs and pathways
Genes (15): ADAMTSL2 CCL17 CD2AP ARRDC3 COL17A1 BCL2 C4BPB CGB7 BIRC2 CD320 ADAMTS6 INA APP AGTR1 APLP2

Column: 12967_2022_3777_MOESM2_ESM.xls-2-SignificantBioPathways-Unnamed_27
Caption: Figure S14. The full list of DEGs and pathways is presented in Additional file **2**  Additional file 2: The full list of DEGs and pathways
Genes (15): C5 CROCC CCL18 AQP1 ASIP COL18A1 JUP ADAMTSL3 AIMP1 CHGB APP BCL2L1 BIRC3 CDNF ADAMTS7

Column: 12967_2022_3777_MOESM2_ESM.xls-2-SignificantBioPathways-Unnamed_28
Caption: Figure S14. The full list of DEGs and pathways is presented in Additional file **2**  Additional file 2: The full list of DEGs and pathways
Genes (15): COPA CTNNA2 CCL19 BIRC5 KRT1 BMP4 CLCF1 ADAMTSL4 AVP ALOX5 COL19A1 ADAMTS8 AQP1 C6 ARFGEF1

Column: 12967_2022_3777_MOESM2_ESM.xls-2-SignificantBioPathways-Unnamed_29
Caption: Figure S14. The full list of DEGs and pathways is presented in Additional file **2**  Additional file 2: The full list of DEGs and pathways
Genes (15): BIRC6 C7 ANO1 COL1A1 CCL2 CORT AVPR1A ADAMTSL5 CYLC1 BMPR1B ARL2 ARL6IP1 KRT10 ADAMTS9 CLEC11A

Column: 12967_2022_3777_MOESM2_ESM.xls-2-SignificantBioPathways-Unnamed_30
Caption: Figure S14. The full list of DEGs and pathways is presented in Additional file **2**  Additional file 2: The full list of DEGs and pathways
Genes (15): BNC1 BAMBI ADTRP ADAMTSL1 KRT12 ANXA1 ARL6IP5 ARL6IP1 CRH CYLC2 CCL20 CNTF C8A COL1A2 BIRC7

Column: 12967_2022_3777_MOESM2_ESM.xls-2-SignificantBioPathways-Unnamed_31
Caption: Figure S14. The full list of DEGs and pathways is presented in Additional file **2**  Additional file 2: The full list of DEGs and pathways
Genes (13): BBS1 COL21A1 APBA1 CCL21 AEBP1 C8B BRCA2 CSH1 KRT13 CSF1 ADAMTSL2 DES ARRB2

Column: 12967_2022_3777_MOESM2_ESM.xls-2-SignificantBioPathways-Unnamed_32
Caption: Figure S14. The full list of DEGs and pathways is presented in Additional file **2**  Additional file 2: The full list of DEGs and pathways
Genes (15): BRDT ATP5IF1 COL22A1 DMD C8G CSF2 BST2 BDKRB2 KRT14 ASPH ADAMTSL3 CCL22 CSH2 AGT BMAL1

Column: 12967_2022_3777_MOESM2_ESM.xls-2-SignificantBioPathways-Unnamed_33
Caption: Figure S14. The full list of DEGs and pathways is presented in Additional file **2**  Additional file 2: The full list of DEGs and pathways
Genes (15): C3 ADAMTSL4 ASIC1 CCL23 BICD1 ANGPTL7 CSF3 CSHL1 DSP COL23A1 ATP13A2 AVP C9 KRT15 BRIP1

Column: 12967_2022_3777_MOESM2_ESM.xls-2-SignificantBioPathways-Unnamed_34
Caption: Figure S14. The full list of DEGs and pathways is presented in Additional file **2**  Additional file 2: The full list of DEGs and pathways
Genes (14): ADAMTSL5 BRME1 ANTXR1 ATP2A2 CCL24 BAG4 GPR15LG KRT16 EDN1 CAMP EPB41 ATP2A3 COL24A1 CSH1

Column: 12967_2022_3777_MOESM2_ESM.xls-2-SignificantBioPathways-Unnamed_35
Caption: Figure S14. The full list of DEGs and pathways is presented in Additional file **2**  Additional file 2: The full list of DEGs and pathways
Genes (15): C1QBP C4A CCL25 COL25A1 ADTRP EDN2 BSPH1 BACE1 APLP1 CSH2 CCL13 BBS4 AVP KRT17 EPB41L3

Column: 12967_2022_3777_MOESM2_ESM.xls-2-SignificantBioPathways-Unnamed_36
Caption: Figure S14. The full list of DEGs and pathways is presented in Additional file **2**  Additional file 2: The full list of DEGs and pathways
Genes (14): EPB41L4B BTBD18 CCL26 BCAS3 BAD APP KRT18 CSHL1 COL27A1 EDN3 CCL2 C3 AEBP1 C4B

Column: 12967_2022_3777_MOESM2_ESM.xls-2-SignificantBioPathways-Unnamed_37
Caption: Figure S14. The full list of DEGs and pathways is presented in Additional file **2**  Additional file 2: The full list of DEGs and pathways
Genes (14): ATP7A EPB42 CCR2 BAK1 C5 BAIAP3 COL28A1 BCL2L12 ENHO KRT19 CCL27 C14orf39 CSPG5 AGRN

Column: 12967_2022_3777_MOESM2_ESM.xls-2-SignificantBioPathways-Unnamed_38
Caption: Figure S14. The full list of DEGs and pathways is presented in Additional file **2**  Additional file 2: The full list of DEGs and pathways
Genes (15): CCR6 FIMP1 BAX CAAP1 CXCL1 ATXN1L ERBIN COL2A1 KRT2 EPO BICD1 AGT CCL28 CALCA BLK

Column: 12967_2022_3777_MOESM2_ESM.xls-2-SignificantBioPathways-Unnamed_39
Caption: Figure S14. The full list of DEGs and pathways is presented in Additional file **2**  Additional file 2: The full list of DEGs and pathways
Genes (15): GFAP ERFE KRT20 CCR7 BLOC1S6 CABYR ANGPTL7 CALCB B4GALT1 BIN1 CCL3 BBC3 CXCL12 COL3A1 CAMLG

Column: 12967_2022_3777_MOESM2_ESM.xls-2-SignificantBioPathways-Unnamed_40
Caption: Figure S14. The full list of DEGs and pathways is presented in Additional file **2**  Additional file 2: The full list of DEGs and pathways
Genes (15): CCL3L1 CATSPER2 CARD16 ANTXR1 BCL3 COL4A1 FBN1 BMP6 CD28 BCAP31 KRT222 CALM3 HIP1 BIRC2 DKK1

Column: 12967_2022_3777_MOESM2_ESM.xls-2-SignificantBioPathways-Unnamed_41
Caption: Figure S14. The full list of DEGs and pathways is presented in Additional file **2**  Additional file 2: The full list of DEGs and pathways
Genes (14): CCDC88C KRT23 BMP8A HLA-DRB1 CD46 BIRC3 ANXA2 COL4A2 FNDC5 CCL3L3 BMP1 CATSPER3 EFEMP1 BCL10

Column: 12967_2022_3777_MOESM2_ESM.xls-2-SignificantBioPathways-Unnamed_42
Caption: Figure S14. The full list of DEGs and pathways is presented in Additional file **2**  Additional file 2: The full list of DEGs and pathways
Genes (15): CCL4 CCKBR CATSPER4 COL4A3 BIRC5 EGF FSHB BMP2 INA APBB2 BCL2L10 CD55 CARD18 KRT24 BRSK1

Column: 12967_2022_3777_MOESM2_ESM.xls-2-SignificantBioPathways-Unnamed_43
Caption: Figure S14. The full list of DEGs and pathways is presented in Additional file **2**  Additional file 2: The full list of DEGs and pathways
Genes (15): CATSPERD C6orf15 CARD8 BIRC6 GAL CD59 BCL2L11 ENDOU KRT14 CCL1 COL4A4 KRT25 APP CCL5 BRSK2

Column: 12967_2022_3777_MOESM2_ESM.xls-2-SignificantBioPathways-Unnamed_44
Caption: Figure S14. The full list of DEGs and pathways is presented in Additional file **2**  Additional file 2: The full list of DEGs and pathways
Genes (15): EPGN CAPG BCL2L12 KRT26 ATP7A BIRC7 CAST CCL7 BTK CATSPERZ GALP COL4A5 CCL11 KRT15 CD5L

Column: 12967_2022_3777_MOESM2_ESM.xls-2-SignificantBioPathways-Unnamed_45
Caption: Figure S14. The full list of DEGs and pathways is presented in Additional file **2**  Additional file 2: The full list of DEGs and pathways
Genes (14): ATXN1L GAST C1QTNF1 BCL2L13 CCL8 CCL13 EREG KRT16 COL4A6 KRT27 CCAR2 CD81 CCDC136 CARMIL2

Column: 12967_2022_3777_MOESM2_ESM.xls-2-SignificantBioPathways-Unnamed_46
Caption: Figure S14. The full list of DEGs and pathways is presented in Additional file **2**  Additional file 2: The full list of DEGs and pathways
Genes (15): CD83 CAV1 GCG B4GALT1 CCL14 CD109 COL5A1 C1QTNF12 KRT19 BOD1 KRT28 F2 BEX3 CD40LG CCDC42

Column: 12967_2022_3777_MOESM2_ESM.xls-2-SignificantBioPathways-Unnamed_47
Caption: Figure S14. The full list of DEGs and pathways is presented in Additional file **2**  Additional file 2: The full list of DEGs and pathways
Genes (15): FGF1 C1QTNF3 KRT3 BOD1L1 CFB CCL15 KRT2 GH1 BCAN CD70 CCDC63 BID CAV2 CD27 COL5A2

Column: 12967_2022_3777_MOESM2_ESM.xls-2-SignificantBioPathways-Unnamed_48
Caption: Figure S14. The full list of DEGs and pathways is presented in Additional file **2**  Additional file 2: The full list of DEGs and pathways
Genes (15): CD44 GH2 CFD CCNA1 CCDC80 C2CD2L KRT20 CCL16 BCL3 COL5A3 FGF10 BOD1L2 CER1 KRT31 BIN1

Column: 12967_2022_3777_MOESM2_ESM.xls-2-SignificantBioPathways-Unnamed_49
Caption: Figure S14. The full list of DEGs and pathways is presented in Additional file **2**  Additional file 2: The full list of DEGs and pathways
Genes (15): BGN BST2 BIRC2 CCNB1IP1 CFH CDK5 KRT32 CCL17 GHRH KRT31 COL6A1 CCN1 CKLF CACNB2 FGF11

Column: 12967_2022_3777_MOESM2_ESM.xls-2-SignificantBioPathways-Unnamed_50
Caption: Figure S14. The full list of DEGs and pathways is presented in Additional file **2**  Additional file 2: The full list of DEGs and pathways
Genes (15): CFHR1 CCL18 CCN2 BMP1 CDKN2D CCNB2 KRT5 COL6A2 KRT33A C3 FGF12 CLCF1 CADPS BIRC3 GHRL

Column: 12967_2022_3777_MOESM2_ESM.xls-2-SignificantBioPathways-Unnamed_51
Caption: Figure S14. The full list of DEGs and pathways is presented in Additional file **2**  Additional file 2: The full list of DEGs and pathways
Genes (14): BIRC5 CFLAR CADPS2 CCL19 BSG CFHR5 KRT33B GIP FGF13 CMTM1 CHAC1 KRT6A COL6A3 CCR6

Column: 12967_2022_3777_MOESM2_ESM.xls-2-SignificantBioPathways-Unnamed_52
Caption: Figure S14. The full list of DEGs and pathways is presented in Additional file **2**  Additional file 2: The full list of DEGs and pathways
Genes (15): CCL2 FGF14 CD9 KRT6B CLN3 BIRC6 CHADL KRT34 COL6A5 CAPN1 CALM3 C4A CMTM2 GNRH1 CFI

Column: 12967_2022_3777_MOESM2_ESM.xls-2-SignificantBioPathways-Unnamed_53
Caption: Figure S14. The full list of DEGs and pathways is presented in Additional file **2**  Additional file 2: The full list of DEGs and pathways
Genes (15): CMTM3 CAMK2A CLN8 CFP GNRH2 CLASP1 BIRC7 COL6A6 KRT84 C4B KRT35 CAPN2 CCL20 FGF16 CDC25B

Column: 12967_2022_3777_MOESM2_ESM.xls-2-SignificantBioPathways-Unnamed_54
Caption: Figure S14. The full list of DEGs and pathways is presented in Additional file **2**  Additional file 2: The full list of DEGs and pathways
Genes (14): CCL21 CAPNS1 COL28A1 CDYL GPHA2 CMTM5 C5 FGF17 KRT9 CLU CAMK2G CLASP2 COL7A1 KRT36

Column: 12967_2022_3777_MOESM2_ESM.xls-2-SignificantBioPathways-Unnamed_55
Caption: Figure S14. The full list of DEGs and pathways is presented in Additional file **2**  Additional file 2: The full list of DEGs and pathways
Genes (15): LORICRIN CMTM7 GPHB5 FGF18 COL4A3 COLEC10 CCL22 KRT37 BLID COL8A1 CMA1 CAAP1 CAPNS2 CELF1 CAPN10

Column: 12967_2022_3777_MOESM2_ESM.xls-2-SignificantBioPathways-Unnamed_56
Caption: Figure S14. The full list of DEGs and pathways is presented in Additional file **2**  Additional file 2: The full list of DEGs and pathways
Genes (15): CMTM8 MSN GRP CCL23 CARMIL2 CAMK2A KRT38 COLEC11 BOK COL10A1 CELF4 FGF19 COL8A2 COL6A3 CARTPT

Column: 12967_2022_3777_MOESM2_ESM.xls-2-SignificantBioPathways-Unnamed_57
Caption: Figure S14. The full list of DEGs and pathways is presented in Additional file **2**  Additional file 2: The full list of DEGs and pathways
Genes (15): CNTF FGF2 CR1 CEP131 COL7A1 CASK CAV1 COL9A1 COL11A1 CARD16 NEFH GUCA2A CCL24 BST2 KRT39

Column: 12967_2022_3777_MOESM2_ESM.xls-2-SignificantBioPathways-Unnamed_58
Caption: Figure S14. The full list of DEGs and pathways is presented in Additional file **2**  Additional file 2: The full list of DEGs and pathways
Genes (14): COL11A2 KRT4 FGF20 COL9A2 CASR CEP57 NEFL CAV2 C3 HAMP CPAMD8 CRLF1 CCL25 CR1L

Column: 12967_2022_3777_MOESM2_ESM.xls-2-SignificantBioPathways-Unnamed_59
Caption: Figure S14. The full list of DEGs and pathways is presented in Additional file **2**  Additional file 2: The full list of DEGs and pathways
Genes (14): KRT40 CFAP157 CR2 CARD18 FGF21 CCDC186 CCDC80 CPB2 COL9A3 NEFM CCL26 COL12A1 HCRT CSF1

Column: 12967_2022_3777_MOESM2_ESM.xls-2-SignificantBioPathways-Unnamed_60
Caption: Figure S14. The full list of DEGs and pathways is presented in Additional file **2**  Additional file 2: The full list of DEGs and pathways
Genes (15): IAPP CFAP206 PLEC FGF22 CCN1 CCL27 C4A CARD8 COL13A1 CR1 CCKAR CSF2 KRT5 CRP COLQ

Column: 12967_2022_3777_MOESM2_ESM.xls-2-SignificantBioPathways-Unnamed_61
Caption: Figure S14. The full list of DEGs and pathways is presented in Additional file **2**  Additional file 2: The full list of DEGs and pathways
Genes (15): CCL5 COL14A1 PLS1 CAST C4B CCL28 CST9 CCN2 CSF3 IGF1 COMP CRB2 CFAP43 KRT6A FGF23

Column: 12967_2022_3777_MOESM2_ESM.xls-2-SignificantBioPathways-Unnamed_62
Caption: Figure S14. The full list of DEGs and pathways is presented in Additional file **2**  Additional file 2: The full list of DEGs and pathways
Genes (14): CTF1 C5 CFAP44 KRT6B CCL3 CCN3 FGF3 CRELD1 CD109 CD44 IGF2 COL15A1 CST9L CRIM1

Column: 12967_2022_3777_MOESM2_ESM.xls-2-SignificantBioPathways-Unnamed_63
Caption: Figure S14. The full list of DEGs and pathways is presented in Additional file **2**  Additional file 2: The full list of DEGs and pathways
Genes (14): CFAP47 CRYAB CX3CL1 KRT6C INHA CAAP1 COL16A1 CD47 FGF4 PPL CD27 CTHRC1 CCL3L1 CD38

Column: 12967_2022_3777_MOESM2_ESM.xls-2-SignificantBioPathways-Unnamed_64
Caption: Figure S14. The full list of DEGs and pathways is presented in Additional file **2**  Additional file 2: The full list of DEGs and pathways
Genes (15): CFAP58 SORBS2 INHBA CARD16 CCL3L3 CDK16 COL17A1 KRT7 CTSG CXCL1 CD44 DCN CDH1 FGF5 CSN2

Column: 12967_2022_3777_MOESM2_ESM.xls-2-SignificantBioPathways-Unnamed_65
Caption: Figure S14. The full list of DEGs and pathways is presented in Additional file **2**  Additional file 2: The full list of DEGs and pathways
Genes (14): CDK5 KRT71 CXCL10 CXCL1 COL18A1 FGF6 CFLAR SORBS3 CSNK2A1 CCL4 INHBB CFAP65 CDKN2D DPT

Column: 12967_2022_3777_MOESM2_ESM.xls-2-SignificantBioPathways-Unnamed_66
Caption: Figure S14. The full list of DEGs and pathways is presented in Additional file **2**  Additional file 2: The full list of DEGs and pathways
Genes (15): CHP1 KRT72 CXCL10 CFAP69 CSNK2A2 CARD18 CCL5 CELA2A CHADL CXCL11 INHBC DSPP FGF7 COL19A1 SPTA1

Column: 12967_2022_3777_MOESM2_ESM.xls-2-SignificantBioPathways-Unnamed_67
Caption: Figure S14. The full list of DEGs and pathways is presented in Additional file **2**  Additional file 2: The full list of DEGs and pathways
Genes (15): CST1 COL28A1 CFTR SPTAN1 ECM1 KRT73 CCL7 CLASP1 COL1A1 CFAP97D1 CARD8 CXCL11 FGF8 INHBE CXCL12

Column: 12967_2022_3777_MOESM2_ESM.xls-2-SignificantBioPathways-Unnamed_68
Caption: Figure S14. The full list of DEGs and pathways is presented in Additional file **2**  Additional file 2: The full list of DEGs and pathways
Genes (14): COL1A2 CST11 KRT74 SPTB COL4A3 CXCL13 INS CLASP2 CCL8 EDIL3 CGA CFTR FGF9 CARD9

Column: 12967_2022_3777_MOESM2_ESM.xls-2-SignificantBioPathways-Unnamed_69
Caption: Figure S14. The full list of DEGs and pathways is presented in Additional file **2**  Additional file 2: The full list of DEGs and pathways
Genes (13): COL22A1 CMA1 EFEMP1 CHD5 KRT75 CCR2 CST2 INS-IGF2 COL6A3 CHD7 GDF1 CXCL14 SPTBN1

Column: 12967_2022_3777_MOESM2_ESM.xls-2-SignificantBioPathways-Unnamed_70
Caption: Figure S14. The full list of DEGs and pathways is presented in Additional file **2**  Additional file 2: The full list of DEGs and pathways
Genes (15): CHGA COL10A1 KRT76 CXCL2 CIB1 COL23A1 EFEMP2 COL7A1 CXCL16 CST3 INSL3 SPTBN2 GDF10 CASP1 CCRL2

Column: 12967_2022_3777_MOESM2_ESM.xls-2-SignificantBioPathways-Unnamed_71
Caption: Figure S14. The full list of DEGs and pathways is presented in Additional file **2**  Additional file 2: The full list of DEGs and pathways
Genes (15): SPTBN4 INSL4 CASP10 COL11A1 CXCL3 CRISP1 ELN GDF11 CHRNA3 KRT77 CPAMD8 CST4 CXCL2 COL24A1 CKLF

Column: 12967_2022_3777_MOESM2_ESM.xls-2-SignificantBioPathways-Unnamed_72
Caption: Figure S14. The full list of DEGs and pathways is presented in Additional file **2**  Additional file 2: The full list of DEGs and pathways
Genes (15): CST5 KRT78 CHRNA4 CTCFL EMILIN1 CXCL3 COL11A2 GDF15 COL27A1 CXCL5 CPEB2 SYNM CLIC6 CASP12 INSL5

Column: 12967_2022_3777_MOESM2_ESM.xls-2-SignificantBioPathways-Unnamed_73
Caption: Figure S14. The full list of DEGs and pathways is presented in Additional file **2**  Additional file 2: The full list of DEGs and pathways
Genes (15): EMILIN2 COL12A1 TLN1 KRT79 CHRNA5 CST6 CXCL5 CASP2 CR1 GDF2 CNIH4 COL28A1 CXCL6 CTNNB1 INSL6

Column: 12967_2022_3777_MOESM2_ESM.xls-2-SignificantBioPathways-Unnamed_74
Caption: Figure S14. The full list of DEGs and pathways is presented in Additional file **2**  Additional file 2: The full list of DEGs and pathways
Genes (15): EMILIN3 CNRIP1 CST7 KL CXCL6 COL2A1 CRB2 CASP4 COL13A1 TLN2 GDF3 CHRNA6 KRT8 CXCL8 CXADR

Column: 12967_2022_3777_MOESM2_ESM.xls-2-SignificantBioPathways-Unnamed_75
Caption: Figure S14. The full list of DEGs and pathways is presented in Additional file **2**  Additional file 2: The full list of DEGs and pathways
Genes (15): TPM1 CHRNB2 COL3A1 KRT81 CRIM1 CXCL8 GDF5 CASP5 CYP26B1 CST8 CXCL9 ENAM COL14A1 LEP CORT

Column: 12967_2022_3777_MOESM2_ESM.xls-2-SignificantBioPathways-Unnamed_76
Caption: Figure S14. The full list of DEGs and pathways is presented in Additional file **2**  Additional file 2: The full list of DEGs and pathways
Genes (15): GDF6 CST9 FBLN1 COL4A1 LHB DEFA1 CTHRC1 CRY2 CASP8 DAZL COL15A1 TUBA1A KRT82 CHRNB3 CXCL9

Column: 12967_2022_3777_MOESM2_ESM.xls-2-SignificantBioPathways-Unnamed_77
Caption: Figure S14. The full list of DEGs and pathways is presented in Additional file **2**  Additional file 2: The full list of DEGs and pathways
Genes (15): CASP8AP2 EBI3 CST9L METRN COL16A1 FBLN2 KRT83 CRYAB CHRNB4 GDF7 COL4A2 DDX20 TUBA1B DEFA1B CX3CL1

Column: 12967_2022_3777_MOESM2_ESM.xls-2-SignificantBioPathways-Unnamed_78
Caption: Figure S14. The full list of DEGs and pathways is presented in Additional file **2**  Additional file 2: The full list of DEGs and pathways
Genes (14): DDX25 KRT84 METRNL CSN2 CASP9 CLOCK DEFA3 GDF9 FBLN5 CX3CR1 EDN1 TUBA1C COL17A1 COL4A3

Column: 12967_2022_3777_MOESM2_ESM.xls-2-SignificantBioPathways-Unnamed_79
Caption: Figure S14. The full list of DEGs and pathways is presented in Additional file **2**  Additional file 2: The full list of DEGs and pathways
Genes (15): CXCL1 DEFA4 EPO COL18A1 CSNK2A1 CAST MLN KRT85 CLTRN TUBA3C CSTA DDX4 COL4A4 GDNF FBN1
